Source: Rummagene, which extracts columns of genes from supplementary tables. Genes are given as human symbols even where the study used another organism, and not in the table's order.

Genes (18): YTHDC1 TRMT10B METTL14 ZC3H13 PABPN1 ADAR METTL3 CSTF2 HNRNPA2B1 VIRMA YTHDC2 PCF11 RBMX CSTF3 YTHDF3 CPSF1 NUDT21 CPSF2
Column: CAS-113-3633-s001.docx-2-Hub_regulators
Caption: respectively (Figure 1A). The transcriptome data among 11,080 pan‐cancer samples (33 cancer types: Table **S1**)  Appendix S1  Click here for additional data file

Paper: PMC9530861
